Paper: PMC6313065
Gene lists read by software from the paper's tables and supplementary files (Rummagene). Names were converted to human gene symbols, whatever the organism studied; row order is not kept.

Column: ol-17-01-0823.nxml--Special_or_immunohistochemical_staining
Caption: the tumor was diagnosed as a poorly differentiated ICC with anaplastic changes, not CoCC (**Table I**)  Comparison of histologic finding findings between needle biopsy specimen and surgical specimenPAS and/or alcian-blueEMACK7CK19CK20CEAAFPHSAGlypican 3CD56KIT
Genes (6): AFP KIT NCAM1 ALB KRT7 KRT19
